Paper: PMC5968763
Source: Rummagene, which extracts columns of genes from supplementary tables. Genes are given as human symbols even where the study used another organism, and not in the table's order.

Column: jcav09p1754.nxml--Unnamed_0
Caption: next used multivariate Cox proportional hazards models to assess adjusted hazards ratios (HR) and 9**5**  Survival-associated alternative splicing events in COAD and READGeneLBHPSMD2NOL8HAUS4ALS2CLPPATPIGHLSM7PSPC1UPK3BALDH4A1SLC10A7ANXA11ILF3MCF2LLRRC28IRF3PLA2R1BCAR1C16orf13
Genes (15): TNS1 TTLL12 CCR10 COL12A1 GAS7 FBLN2 ISLR SULT2B1 SERPINA1 ATP2B4 SVIL DTNA CALD1 TMEM151B SULT1A2

Column: jcav09p1754.nxml--Unnamed_1
Genes (20): PLA2R1 IRF3 ALS2CL PIGH LBH HAUS4 ANXA11 ALDH4A1 MCF2L PPAT METTL26 LRRC28 LSM7 UPK3B NOL8 SLC10A7 ILF3 BCAR1 PSPC1 PSMD2
